Paper: PMC5302127 (part 2 of 2)
Gene lists read by software from the paper's tables and supplementary files (Rummagene). Names were converted to human gene symbols, whatever the organism studied; row order is not kept.

Column: NIHMS832530-supplement-supp_table4.xlsx-AGO2-Supplementary_Table_4_RNA-seq_results_from_AGO2_WT_and_KO_cells
Caption: AGO2−/− cells were similarly upregulated in ANKRD52−/− cells (Fig. 2a, Extended Data Fig. 3, **Supplementary Table 4**)
Genes (746): SH3PXD2B SYNJ1 EEF1D ATG4A CALU TRERF1 COQ10B TMSB15A MYADM CACTIN LIMK1 CHCHD3 CCDC124 ATOSB TMED7 PTPRF TBC1D16 CRTAP HOXB4 MZT2B MAPK8IP3 ZNF616 RESF1 TRABD VPS50 SLC35D1 SYDE1 FBLN1 WDR77 ERO1A CCDC117 SYT5 GDF15 ROR2 DENND3 RBM24 HMG20B SRGAP1 TNPO1 ATP6V1A DHCR7 BEX2 CTDSPL BMP4 AP3M1 CXCL1 MED20 RAD21 SLC37A4 EPDR1 FAS STX12 PFKFB4 TMEM121 H2BC12 GLI4 CNDP2 LOXL4 PLEKHJ1 FAM131C TMEM54 POLA1 TMED5 DDAH1 CDC25B SH3BGRL3 CTDSP2 DUSP4 MED30 ZFP41 ABCC3 NIFK PPP2R1B WASHC4 RAI14 CAP2 LSM7 C2CD4C CDC42BPA BCL2L1 GOSR1 HSPA8 PUF60 SECTM1 STON1 TRIM22 RAB20 AGFG2 TRAPPC9 RPLP0 WDR18 SQLE KHDRBS3 DPH3 CPA4 SAT1 PER1 OMA1 MAP3K5 GMFB ANXA5 EBF4 BCL2 ZNFX1 AHNAK2 CLOCK FNDC3A DICER1 COX20 SPATA18 PPM1J PCYT1A EPPK1 BIRC3 DDIT4 CLTC TBCEL RPL8 BRWD3 EPHB3 RNF122 TPM4 INSIG1 NFKBIA DUT C1orf115 CCDC88A COL6A2 MZT2A PHF13 NRP1 AXL TMPRSS4 TGOLN2 FASN MINDY3 RPL37 MYO9B ERAP2 PRKAA2 HIPK1 ZNF250 PVR MKNK2 NRAS XK FBL SLC25A13 MSH4 GSDMD CDT1 TET3 MAGT1 PHLPP2 CEACAM1 SOX30 RB1 GDI1 DNAJB4 MRPS26 PHC1 MKLN1 FBXL6 ZC3H3 RAET1L VPS37A NABP1 PHTF2 GPCPD1 WWTR1 ATG12 EFCAB14 FXYD6 ZMAT3 C1orf198 FBXO17 GRAMD4 EPN1 MCM2 GPX8 GBF1 MIDN ADCY3 DNAJB9 PKP3 WWOX NT5E SLC25A29 EOGT FKBP1B THTPA CECR2 SSR1 NMI BPGM DSG4 OSMR LONRF3 TBX18 CDC37L1 UBXN6 FERRY3 SSR3 CD2AP RPL3 ACBD5 ATXN7L3 EPHA1 STYX AMOTL2 ALDOC NECTIN4 MAP3K2 IGSF9 MLX CDKN1A ZNF572 NEDD4 AKIP1 CATSPERQ ANKZF1 CHID1 SNX22 RXRA SLPI ZFP62 MCFD2 GCLM TNRC6C IL6R ZDHHC9 ZNF160 CASP8 IFRD1 NACC2 RAB18 JUND LAMA4 MXD1 TMEM219 TPK1 PIF1 NECAP1 TNFSF12 CALML4 SFXN5 LAPTM4B THEM6 EDEM3 SLC38A6 GPR158 ZEB1 MAD2L2 DDA1 ZCCHC8 CAMSAP2 USO1 TRAPPC6B SIVA1 LEPROT CPNE8 ZNF367 JUN SRSF9 NHLRC3 MARVELD2 RHBG SAMHD1 TMEM245 OAS3 CDC27 SRR COL4A5 SBDS SNX3 HDGFL2 ZNF34 CASP7 ARHGEF19 SEC23B TCTA LARP4 CAPZA1 OTUD4 KLHL31 FAM222B AP1S2 LETM2 ZC3HAV1L MLKL MYL12A CMTM4 ELK4 TMEM160 POLD1 MYCL PMAIP1 CPEB3 GNPTAB VPS51 TSNARE1 ADAMTS7 SECISBP2L DNAJB11 MVD LRRC45 RNF152 ANKRD9 SUGT1 RTCA NTN1 TOP1MT FOS HIPK3 BLCAP HBEGF RECQL4 VIM LRP3 MBD3 DYNLT2B ZBTB46 SERPINB1 DCP2 FHIP2B PEX5 SERPINB8 DDIT3 CHTF18 SORL1 MDM2 PHGDH SNRPB HYCC2 GDAP2 TSPAN7 BCL7A MAP1LC3B TMEM35B NXPE3 C8orf82 ARVCF RNF44 SPTBN4 ZNF385A HES4 CARHSP1 ANKRD33B HES6 RBBP8NL BTBD2 ANXA3 CCNYL1 IRF6 LSM4 HTATIP2 TIRAP NOD1 CFAP45 RAD54L SLC16A9 DLGAP1 ADAM9 EMC7 NKIRAS1 ZNF787 RPS15A CARNMT1 USP15 MBD2 HIP1R SAR1B KLC3 STEAP2 HOXA3 TSTD1 FDFT1 XRCC3 SLC29A4 P4HA3 KATNAL1 H1-2 PNPO MAFA CCDC40 GPT2 FERMT2 MAGEB2 SACK1F ADM GRAMD1B UNC119B MPHOSPH9 NDST1 EREG PARP12 TTC1 DNAJA4 MALT1 RHPN1 TONSL KCTD9 FAM167A IFIT3 PIGA RAB11FIP4 EIF5A2 SOX4 PLAU EXOC5 MTMR9 BRAF TLE2 NDE1 ATP6V1D UPK1A CHAMP1 MTMR2 ASCC3 ALPP RASGRP2 FBN3 IFT25 SEC24D SFI1 RUFY2 TNFRSF10B FAM110A RPL36 NINL SLC66A2 SDE2 ERAP1 NR2F2 ANKRD52 POLRMT KIF17 SCFD1 AMMECR1 MAF1 PIP4K2A SRPRA GCDH IKBIP ARL2BP LY6E GPAA1 RASGEF1C SLC25A24 REV3L C2CD2L NDUFS6 MRC2 ITSN2 MVP CPEB2 MEF2C BTG3 RPS20 HMGCR RIC1 UBE2L6 SHLD2 PLK3 MSN LMTK1 MRPL23 AGO2 LTBP1 ESRP1 KIAA1191 NAPEPLD HDHD5 HBS1L UHMK1 COL17A1 STARD3 NEK1 GFPT1 NELFB SYT1 LIG1 HPS5 C1orf21 SYNGR1 MCAM FRS2 LPCAT1 APOLD1 PDGFRL RFLNB NR2F6 TMCO1 H6PD UBE2Q1 RAI1 NOTCH3 POLR3F SEC24A RAB40B AK1 AP1S1 LYPD6B NUDT3 KIF26A IFIT1 HMGA2 PMP22 TMEM106C ATP6V1G1 ECI1 MCL1 CA13 HIF1A KIAA0930 PATZ1 PAQR8 SELENOT ARRB1 MOSPD2 ADAMTS15 PHC3 NTAQ1 APOL2 PSD4 PFKL TMEM171 CD24 RPL13 CHURC1 NFIB GNPDA2 TOB1 EEA1 PTGES2 ARHGAP39 AP4E1 DHRS2 SH3YL1 KBTBD8 ARF4 B4GALNT4 JRK PSMD5 ARMH4 CIBAR1 ZNF251 MAP3K11 RSU1 NRG4 SPTSSB BMP2K MROH1 KIF22 PAPSS2 POLR3B B2M CITED4 EPHA2 EMP2 ROCK2 ABCC10 SFT2D3 C6orf62 TERF2IP SERINC3 RPS12 CASKIN1 DNAJC3 NAB2 ZNF655 ZNF800 UNG AKAP19 HCCS DIS3 TMEM131 TMEM167A PHETA1 C5orf22 CSRP2 KCTD11 BRSK2 POLH RPL30 FYCO1 SAMD9 TNRC6A MYH14 CERS4 RPLP2 B4GALNT3 RNASEL POLE MAPK15 DNAAF11 WWP2 ZNF16 KCNH8 ANKRD22 CACNB3 PTAR1 SESN1 ANKRD37 SERPINB9 PALM ATF7IP2 POLK PGBD5 COX6C PCDH7 KCNG1 ITGB1 BTG2 ARCN1 CCDC80 PODXL2 CD163L1 ZFYVE16 KMT5C PSMA3 SBK1 DIPK1B ABHD4 FES TNFRSF12A PRR13 PASK KDM3A TBC1D20 AP3S1 ARNT2 BRPF3 CDC23 SMIM19 VMA21 ABLIM2 ENPP5 AKAP9 HECTD2 RPS27L IL27RA NICOL1 TXNL1 ZC3HAV1 MORF4L1 CGNL1 MBNL3 FAM171A2 RPS6 CTSH OSTM1 CREB3L2 MIGA1 TOX PPM1D HSPA4L ERV3-1 VPS36 STAMBPL1 NR1H2 UBE3C LSS HOXB2 PACS2 NAT14 TATDN1 UQCRC1 CFAP91 CKS2 OGFOD1 TIMELESS TIGAR FABP5 CSNK1G2 CCN2 TAF9B PPP1R16A ELOA ATF7 LMLN THAP5 IDE EVI5 MCM5 RNF24 H2AC6 SCRIB DESI1 ACSF2 CADM4 TLR3 ULBP2 REEP3 SAMD4A EPHB2 MAPK6 ZNF414 TSC22D2 RNF144A GFUS SEC23A CPSF1 KLF12 GFM2 DCLK2 CASP4 EHD2 ABCB1 NCK2 FOSL1 SLC33A2 TPPP PRKAG2 CFLAR CA11 ZNF804A MT1E PLPP2 FHIP2A NCEH1 BLOC1S2 SYNPO DENND4A BAG2 BIN3 APBB2 STAM RFK PPP6C SMPD1 IFIT2 AMIGO2 LRATD2 SUCO LAPTM4A MRPL35 S100A11 C3orf38 DPP4 DTX4 RINT1 RPLP1 QKI CYBRD1 H2BC21

Column: NIHMS832530-supplement-supp_table4.xlsx-ANKRD52-Supplementary_Table_4_RNA-seq_results_from_ANKRD52_WT_and_KO_cells
Caption: AGO2−/− cells were similarly upregulated in ANKRD52−/− cells (Fig. 2a, Extended Data Fig. 3, **Supplementary Table 4**)
Genes (1662): SHTN1 TBX1 SH3TC2 PKIA GATD1 MC1R PBXIP1 NELFA SACK1F SUSD2 ZNF697 MAPK8IP3 TXK ANXA5 METTL23 EDEM3 CLUH MRPS21 DSG4 TRABD AHCY SHFL PCYOX1 SRSF9 NSF MRPS26 LIX1L KLRC2 PORCN DOT1L COL16A1 DOCK3 MYL12A FARP1 MRPL2 CBFB CAPN15 ENTPD7 SACK1B GAB2 MYD88 PPM1J ANKRD44 RNASEL NCOA5 MED9 PUS1 TMEM9 GOLGA1 TAOK1 HIPK1 TFAP4 AMDHD2 DIXDC1 SPCS1 SGPL1 YDJC HMG20A SEC24D NOA1 NAB2 ZNF483 MRPL41 FAM111B TRDMT1 COMMD2 ZNF497 WDR72 ICA1 H2BC12 MAP3K2 ARL6IP4 DEGS1 BICD2 TPD52L1 CMTM3 PDCD6 COCH CDHR3 RBBP8NL TTF2 DYNLT1 ERMP1 IER5 MAGEF1 PHLPP1 EHD2 ZNF518A SLC16A6 VPS36 KLF15 EXTL3 GPM6A IGF2R RECK MREG UQCRC2 CXCR4 RBM8A DDHD1 CARD10 STUB1 IFIT2 TACC1 MAP2K1 SPRY1 TXNRD1 NFAT5 PSD4 ZNF33B EFCAB10 SH2D5 LACTB2 SHOC2 ZCCHC7 COX6C IFT43 MFSD2A ATOX1 KATNAL1 CR2 SAMD5 TRIM72 ARSG ARHGEF19 PAX2 NDUFS6 SLC5A3 MVD ANKFY1 SERPINF1 ATP2B4 TMEM263 LAGE3 PMP22 DRAXIN GTPBP3 SGK1 COX4I1 TTC1 CFD RPSA2 SHLD2 CHSY1 HIP1R ARF4 PRSS35 TIMM29 PPP1R26 USP43 RAB8B CPD LTBP1 FBXW9 BRPF3 METRNL B4GALNT1 SDF2L1 NFKBIB HMGA1 CACNB2 KRABD4 ANXA2 IFI6 HSPG2 H2BC5 SH3BGRL3 IFITM2 DUOX2 IDH3B CDKN3 RBFOX2 YBEY HK2 RPS19 SMARCAD1 COL4A5 MBNL1 POGLUT3 MAP1B RPL19 CLDN4 MROH1 KIAA0232 KDF1 CEP112 TXLNA B2M RBBP9 GOLM2 COL13A1 ERGIC1 SDHAF3 PER1 RPL13 RIC1 NUDT2 PHC3 CERK NSMCE1 ASCC1 ZNF598 SLC2A1 MYO6 AKR1B1 EPSTI1 ELFN2 MDH2 TGM2 ARFIP2 ERMAP CYBRD1 MRC2 CCN2 ATP6V1C2 PTPN12 RNF223 THSD7A TBL3 AADAT OLFML2A ACVRL1 MXI1 STS ARL5B RPUSD2 MAPRE1 AP3M1 DTNA SH3GLB1 PBLD SF3B6 PHTF2 MYCL STYX ARHGAP18 KMT2A VGF ECSIT HOMER1 SYT1 TERF2 THOC3 CGRRF1 CMTM4 ATN1 FOXC1 ADAM9 TMEM131 BCKDHA S100A4 RAD23A CCDC97 KCTD11 AP1AR LZTS3 GJC1 KMT5C ADAMTS2 SNTB2 RAB26 AAMP DOCK1 CBX5 CD55 BRWD3 LRP1B MSANTD2 TNFSF4 MYB PFKL ERAP2 TMEM125 LATS2 SLC7A1 MPHOSPH9 POLR3E BAMBI UQCR11 FMNL3 RBM47 ZNF638 ELMO3 MICAL1 TSEN54 NEIL2 VPS51 NFYC RAB25 DNAJB9 JCAD RPS15A UQCRHL RPS6KC1 PAK1IP1 SLC35E2B ATP1A3 PLPP5 NDUFA10 DDT RPL41 ENPP5 ATP6V1G1 MID1IP1 ARNT2 GPR162 TUBA1A MRPL55 SYDE1 MAPK7 KBTBD8 MIPEP IGSF3 ST3GAL5 INTS10 HYAL3 DCLK1 RNF38 ECM1 NAA38 TMEM64 PRDM1 PRKG1 TNS2 ANK3 CHCHD7 OR51B2 DNAJA1 LSM7 SPICE1 TLE1 PUSL1 CYB5R2 C6orf62 GNE RAB17 IMP4 CRACD IREB2 CKAP4 BSPRY INTS13 VANGL1 TTC5 HIPK3 CLOCK RGS10 PLEKHO2 CDK7 DUSP4 FAM89A STK4 THOP1 SLC44A5 RPS8 LSM4 HSPBP1 SERPINB5 MAP3K5 ZDHHC18 REST METRN MICOS13 ZBTB34 DCBLD2 ZNF518B ATG9A PALM3 ALOX5 FHDC1 WDR3 PLA2G12A SEC22B ZFX MCL1 LONRF3 C3orf38 EMD NMNAT3 ZNF81 OSBPL11 MCFD2 PPP2R5A LRRN2 ARPC5L ANKZF1 GOLT1A ZBTB7B YAP1 MTFMT TNRC6C GTF2A1 GRHL1 SPATS2L SMIM20 NUCB2 MBP LOXL2 CNTNAP3 EPPK1 TC2N PITX2 CRIP2 FNBP1L ENTREP2 TM2D2 SH2B3 MORC4 ARNT TLR3 TRAF7 ARHGEF16 TRIM6 LCP1 STARD8 EPS8 MAP1LC3B KLK8 KRT10 EIF4EBP1 GPER1 NEURL1 CEBPB AKR1C3 SCARA3 NPHP3 VEGFA MAOB SMARCD1 WNT7B GRHL2 KANK2 RPL24 CRTAP MAPRE2 ITPKB ARSJ SFXN1 LHX5 TINF2 NFIA RABGAP1L RPL38 GTF2E2 AMMECR1 CNEP1R1 AGTRAP MAP4K4 AFF4 FYCO1 SFSWAP NKIRAS2 CENPH APLP1 FDFT1 SRXN1 ZC3H7B ISCU LAMC2 MACF1 RECQL4 MAPK1 LAPTM4A EHF C1QTNF1 PKN1 STEAP3 PBRM1 POLRMT DNAJC3 DUSP8 FN1 BCL2L2 ANGEL2 SECTM1 ARLN TMEM231 CPLX2 DNAAF9 ZNF367 COX20 MORF4L1 ETFB UBE2M POLR2H NIN DCTN4 S100A3 SSR1 HIF1A MIER3 LIAS NACC2 GGA1 TMEM141 RAP1GAP2 REEP6 GPX8 SLC3A2 ATP6V0E1 WRAP73 HPS5 DYNC1LI2 COASY HPS4 GRTP1 PARP12 FCSK SPRED3 FHIP2A APOBEC3F HCCS FAM131C PATJ ATF7 SLIRP PGM2L1 KLHL20 KLC3 SAR1A ZNF714 INSR RC3H2 TBX18 HECTD2 RSPRY1 ELL ZNF787 MAPK6 ZC3HAV1L HECW2 ALAD TXNDC15 KIDINS220 SH3TC1 GRB7 RPL9 SPTSSB RPL22L1 MMEL1 ZNF621 CD2AP GAMT TRIR ARMC8 CDC42EP1 RASSF2 CDT1 DCUN1D3 RPLP2 CLIC4 KRT5 MRTFB FNDC3A CIMIP2C ADAMTS17 IFIT1 APOL2 RASSF8 CLPX EPHB2 EIF3D ZNF189 SELENOO CREB5 EPDR1 ZFAND3 SLX9 ESRRA FASN TUBE1 SYT11 PYCR1 ARL2BP METTL5 MT1X NR4A1 TMEM161B ATAD3A MTMR11 ASPHD1 ATXN7L1 RRP12 MAP3K3 BTBD2 CLIP3 PRDX6 CLDN2 FAM217B CDC37 PKD2 FNDC3B NHSL1 ADAT2 ESPN MFAP2 ZNF629 GNL3 SNAP25 SLC44A3 NARS2 HYCC2 STX17 CDK2 C11orf65 H2AC6 ENTPD4 HEPHL1 SYNJ1 CFAP68 PRMT3 DCP2 C5orf22 SNX4 ZHX1 ARHGAP42 PTPN18 ENOPH1 ASAP1 ESRP1 B3GNT3 CTSO MRPL12 ICAM5 MZT2B TIPIN SOCS6 LTK ANKRD46 PIKFYVE RESF1 LONRF2 CDC42BPG PIGZ ZNF776 SNX3 LIG1 NDRG4 SPRYD7 QKI DMAC1 CHMP2A IRF7 TRAPPC5 AKT2 STK38 UNG EEF2 LGALS3BP TRIM44 IKBIP APPBP2 FAM25A MT2A CHST15 FUT1 ST8SIA6 CDH1 RHBDF2 MBD4 FERMT2 SNRPD2 EPHA1 ADISSP ZCCHC24 DICER1 COX5A SLC4A8 MSRB3 FHIT ALOXE3 OR51B5 ATP5ME TMEM126B CKS2 RPS21 OXLD1 NFIC RPS3 SHCBP1 VAPB ZCCHC3 ITGB4 SPARC TET3 CDC23 ADM GNAI2 SLC16A9 SYNPO2 LIMD2 PPP3CA TMT1A GNAL TMPRSS4 CCDC85B LGALS8 FGF18 MBNL3 SYNM PCBP4 DCAF7 CDH3 ZMYND11 P3H4 ZNHIT2 XK TGFBR1 PTPRJ CACTIN GLI2 NDUFB6 EHD1 SLC4A7 FAM110A BTD KCNK1 RCAN2 PRSS8 JAG1 UQCC3 LHX1 TMED5 GPR55 HMGCR CARD8 BAX ASNS CSNK1G2 SOCS3 DNAJA4 ANTXR1 MOSPD2 IL1R1 S100A10 DENND5B EP300 RBM22 GSR POLR1C PRICKLE2 RCBTB2 KLHL30 ACOXL MAP3K1 ABCC10 FOLR1 ADAM19 TMC4 RPL6 MLLT10 STK38L INTS7 TGFA TRERF1 TNFRSF25 GALNT6 EIF3K POGLUT2 RPLP0 RPS20 SELENOT SPSB4 RPL3 COMTD1 CTDSPL ZNF738 LARS1 SNAI2 RAB11FIP4 GDF15 DENND2B ZNF385A SLC25A39 NUP93 PUDP NDUFS5 SH3BGRL TRMT1 UBA2 IFT25 TSPAN9 CCDC134 SYNJ2BP HTR1B CEACAM1 GIT2 RAB18 NFE2L1 HDDC3 LYSET ZNF678 SRD5A1 NTPCR BIN3 ITGA2 XKR8 EEF1B2 TMT1B ARHGEF10 FRS2 USP38 EXOC5 DRAM1 RFC5 SPINT2 PTGR2 CPLX1 ADGRA2 USP11 CCNJL NTHL1 FDPS TMEM203 PLCB1 FANK1 SLC25A24 SDHAF1 FAM114A1 ACBD7 GFPT1 NSD1 APBB3 DNAL4 UBE2S VSNL1 EIF5AL1 TUFM EEIG1 LARP4 CBLC AEN PTDSS2 NR2F6 ARHGAP22 ZNF107 IQSEC2 IRF9 FAM162A TNRC6A CORO2B CCNT2 PCDHGA10 PHLPP2 ZNF165 RGL3 PNPLA5 PRKACB TENT5C GPT2 SNRPE SLC35D4 CPNE2 UBE2Q2 USP8 SDHB RUVBL2 CGGBP1 TUG1 FAT2 STRADA YY1 CCNE2 MAN1C1 NRAS VAMP3 BRK1 SOX9 ANKRD37 MTF2 LMTK1 IL6R KIAA0040 DNMBP ATP8B1 RANBP6 E2F1 SECISBP2L PPP4C ROMO1 ATP5PO FAM13B RBMS1 RBM43 MIA3 ELMOD2 FAM228B AXIN2 KRTCAP3 TEAD1 TMOD3 PLEKHJ1 CCN1 SART1 PDE4B RAB3A STX10 SAMD4A BEND7 CHPT1 MRAS TET1 RPS5 NEK1 CBL EML2 HGSNAT RPL18 ADPRM DLG4 STARD3 ZEB1 ITIH5 KIFBP SYNC ACP2 MAGT1 TNRC6B ST3GAL1 FARSB AMOTL2 EIF4EBP2 ANKRD22 CASP7 GALNT3 HSD17B11 KAT6B C10orf95 ENC1 PABIR3 ENDOD1 RPL4 SMARCA1 ATAD2B DPY19L3 SHLD1 CBX1 HSDL1 CFL2 NHLRC3 AXIN1 PROM2 CAMKK1 BMP4 NAT9 MAP1A DRD1 ENTPD2 GPCPD1 NPM1 SOBP INAVA SESTD1 CLCC1 MED30 TGOLN2 ATAD3B ZNF708 DNPH1 MPV17L2 NDUFB10 UBXN2B PLEKHA4 ZNF721 PRR7 TMEM131L SPRING1 RBM24 POLG2 PRF1 UGT8 DHCR7 RBM12B ADAP1 NAPEPLD EHD4 SH3YL1 TRAK2 YWHAH PLAT KLHL29 MCM2 PAK2 CLDN7 SLC39A3 PLEKHA8 GSN VIM DNPEP SAMHD1 NDUFV1 THSD4 TMEM259 DHRS2 SEMA3C SLC36A1 SF3B5 PLSCR4 SNRPA1 PTPN14 MECR KLHDC3 SLF2 HOOK3 RPL32 ITPR3 GTF3A TASP1 MIX23 KIF9 RO60 SIVA1 SH3BP1 RBM5 TMEM160 RNF208 CASZ1 NUFIP2 RNF220 SLC29A2 ST3GAL2 TMEM256 PLCG1 HDHD5 PTGES2 DENND6A CIAO2B MTMR9 MSANTD4 MRRF CYB5R3 JUND BRWD1 CHID1 NTMT1 ANKEF1 CHCHD1 NUDT3 INSIG2 KCTD2 SRRD FAT4 RPL37 BCCIP LEPROTL1 CEMIP2 TOMM5 CHCHD6 PCYT2 HMCN1 CREB3L2 SLC39A8 RETSAT IRGQ PLK2 CDK5RAP1 LRP3 DNAJB14 SEMA4G ZNF680 CPXM1 CDC27 POLD1 ID3 MZT2A SUPT6H RNF4 JUNB SNRNP70 DTNB ZNF658 CAVIN2 PFDN2 AP2S1 ABHD4 PON2 EIF5A2 COX7C TP53INP2 CTDP1 GSTT2 LEPROT TMEM245 MAPKAPK3 KIF3C STOML2 CYLD DLGAP4 MCRIP2 TCN2 TSTD1 PRICKLE3 ZDHHC8 PHLDB2 SKIDA1 MAML2 UHMK1 MIB2 IFIT5 KLHL42 PCCB ANKRD1 ANK2 SLC9A9 ABCC3 ATOH8 CCDC85C MAL2 EXOSC7 BTF3L4 SIK2 FEZ2 GRAMD2B KCNG1 ACO2 TMEM147 DUT GIT1 CENPL H1-2 ZP3 SEC24A FBL ATP8B3 SERINC1 CACNB4 GALNT18 BBOF1 CUBN S100PBP C1orf210 RPL34 IKBKE TMEM109 USH1C GPR137B ST14 ROCK2 EHBP1 GSAP PRR5 GRIN1 STC2 SKA2 TNFSF12 SLC35B4 BTN3A3 DENND1B FNIP2 REV3L ARSB MECP2 ZNF280D LRRC41 ZFHX2 TIAM1 OTUD3 PSMG4 RFC4 OSTM1 PIM3 MAP3K12 C19orf12 CRELD1 SEC23A BEX2 OPRL1 FUT3 DNAJA3 RAB23 RIGI CNDP2 LAMB1 HIF1AN LYPD6B STAT2 COQ3 SGCB RPRD2 SLC26A2 MTHFD1L CNP CDK5RAP3 PTPRA RMND5A RPL35A NKX3-1 DPY19L1 GCLC ADI1 RPLP1 FICD CYB5D2 MYBL1 ANO9 TMEM43 AK4 STK33 OSBPL8 TACC2 MMP25 ANXA6 TP53INP1 BAG2 FAM222B CRB3 IDE RAD54L KAT2B P3H1 CCNP KLF16 PPM1F DES BDNF ZNF644 GCNT2 RPL17 ACVR2B C15orf61 BANK1 MAGED2 SURF6 SRGAP1 NHP2 SERPINH1 SOCS1 SMPD1 ZNG1A JPH1 TMEM169 ARHGAP31 MACIR CLEC11A GRB14 B4GALNT4 PPP2R1B AP1S2 CRYBG2 JPT1 PAPSS2 SLC9A2 NOMO3 KLF4 FAM110C PRKAR1A ZFYVE16 SLC25A44 RCN1 ANKRD50 PFKFB4 KCNH2 APOBEC3B TNS1 EFR3B FZD6 DUSP23 ATP2C2 WDFY3 ZNF117 CYC1 ERAP1 RPL7A SCO1 LRATD2 WDR18 MAFK TMCC1 WDR74 VRK1 EFCC1 TMEM167A GALNT10 DMRT1 OSMR NUBPL DTD1 TBC1D14 RPS6 DHODH SLC2A3 ITGA5 CNTNAP3B SLC35D1 PLD1 TGIF1 TGFB1I1 VMA21 FBXO38 SERPINB9 NRBP1 TTLL7 OVOL1 ARPP19 MYBBP1A C1orf35 XXYLT1 GRIK4 RAB5B CAMK1 NXPE3 CDKL5 CCDC124 BCLAF1 CAPG ZNF362 MAP7 RHOB HES2 SRGAP2 ZBTB8A CSTF3 RGS5 PPM1D ZBTB4 RTL8C ZNF532 TTN PACRGL APAF1 ZC3HAV1 BICDL2 KLHDC4 SUCO RHOBTB2 DVL1 HSH2D EMP3 UCN2 IKBKB NT5E CUEDC1 PPP2R2C DAZAP1 SDCBP THAP4 LAS1L SIGIRR TNFSF18 PLEKHS1 ZNF436 GJB2 MRPL21 LAMA3 TMEM158 ZNF396 PTPRU TRAF3IP2 REPS2 BHLHE40 CDC26 SLC35A5 EPN3 MLST8 PPIL1 PIMREG NLE1 CCDC117 PHC2 PARVA ACBD6 ZNF469 SNU13 MAPK13 KLHL15 TMOD1 NPM3 AXL SP5 ATP5F1D KIF5B SEMA3A TRMT61B STRADB SUSD1 UBTD2 SREBF2 PSMD5 SETD6 GMFB DTX3L JAG2 MLLT3 CELSR1 SLC19A2 COL27A1 SEMA3B TET2 CD58 GNS RRBP1 ZNF92 PIK3R3 FSTL1 PET100 KLF9 SSU72 MSX1 ELK4 BTRC HAUS8 VEZF1 LNX1 CCDC57 TAF10 COIL CDC37L1 SFXN4 TGFB2 EPM2AIP1 IMP3 ZBTB5 SPRED2 RTN1 DPYSL5 PXDN LAD1 ZEB2 SHC1 GADD45A RAB5IF ELMO2 DUOX1 NFKBIA RNF128 AMIGO3 PANX2 RARG DDIT4L MTFP1 ANKRD29 METAP1 MSI2 AOAH SAMD9 EPCAM CANX EPAS1 LETMD1 CHURC1 GBF1 SERPINA5 IRF6 PPP6C RBBP8 AP1M2 CTSB NME3 MAPK1IP1L SEC14L2 G3BP2 CASD1 TBCEL OTUD4 ELF3 TRMU ZFP36 LTO1 HOXD8 MRPL24 CCDC88A COL6A1 NKIRAS1 TIA1 ANAPC11 TRIM24 YOD1 SLC75A1 TMEM184B CHAMP1 ABR PTPRF SLC68A1 E2F7 TNKS2 ARHGEF2 EOGT CBX4 SACS EEF1AKMT2 SGPP2 UBAC2 HSPH1 SMCO4 SNAPC5 ACBD5 MGAT5B MEF2C CAP2 SERAC1 PC PDLIM5 TMED3 ADGRG6 WDFY2 F11R HINT1 GNG2 TAF4B PEAK1 SOS2 NES RPL36 NLK EBP KLHL28 MFAP3 KCTD10 BMP2K DPCD INSIG1 FLOT2 STMN1 NFKB2 CSGALNACT2 FAT1 MRPL36 TRMT61A TRIT1 PIM1 RIMS3 LCOR GJB3 SESN3 NGRN CYB5A RAB15 ATRX TRIB3 NUDCD2 CTTNBP2NL B3GNT4 RPS6KA5 CD99L2 SNED1 NFATC3 GPR158 PTK2B ANK1 RPS12 TIMMDC1 TMEM54 ZNF512 ZPR1 ZNF516 MLF1 ZNF33A GALNT12 ZFYVE26 TRIM59 ZNF652 CALML4 ADD1 WWTR1 IMPDH2 SHF CHTF18 USP46 HIVEP2 ENOSF1 MSN PRKAB2 KSR2 PTAR1 PKMYT1 SBNO2 RPS7 TKT RB1 SLC7A5 ULBP1 S100A14 ANKRD27 FBRSL1 STRN TJP3 POLR2I CLSPN RPL27 ARFGAP1 UQCR10 GAS6 SUGT1 SNRPB JADE1 C2orf42 APOBEC3G IL12A RPS24 GADD45GIP1 MRPS34 NIF3L1 SMAD7 PKP3 HAS2 RSAD1 MRPL23 ZFHX4 PROS1 GGT5 STK32C S1PR2 EPN1 LZTS1 SSH2 MTIF2 AHNAK2 NEBL GRIK2 MIF OAS3 YIPF2 TAF9B RASA2 ADAM22 PARP10 RGL1 TRAM2 NICOL1 IQGAP2 FBXL15 PTAFR CHM ABHD5 TIMM13 PDZD2 CHAC1 CSF1 TYSND1 SLX4IP SELENOP GPD1L SYK TATDN1 COX5B KLF5 TBC1D8 CPLANE2 ARRDC1 BMPR2 COL9A3 APOBEC3C CLU MARVELD3 P2RY11 HMGA2 CPNE8 VPS18 PITPNM3 IFNGR2 NEDD4 TMEM170B ADCY9 GNB1L CHST3 PAH LAMA1 EIF4G2 HSPA12A COX7B EXPH5 ECHDC3

Column: NIHMS832530-supplement-supp_table4.xlsx-CSNK1A1-ANKRD52_Double_KO-Supplementary_Table_4_RNA-seq_results_from_WT_and_ANKRD52_CSNK1A1_Double_KO_cells
Caption: AGO2−/− cells were similarly upregulated in ANKRD52−/− cells (Fig. 2a, Extended Data Fig. 3, **Supplementary Table 4**)
Genes (1041): ARL4C LIMK2 ADAMTS17 SP5 TLR3 IRS1 CHD3 TFPI F3 APOBEC3F CYP2J2 SMPDL3A CDK6 TMEM63A TBC1D9 LMCD1 MALL GNAI1 ACOXL MBNL3 KMO HOXB2 MYEOV CAB39 RIPK4 LAMB3 NDFIP1 TNIK SOSTDC1 OBSL1 CYRIA SLC16A6 KCNB2 LYZ SAMD11 NTSR1 ADGRG6 NPM3 BIK TNFSF9 BEAN1 SCNN1A CCDC69 KRT19 IRF7 ZDHHC20 TMEM160 SLC25A45 FAT2 SNX24 XRCC4 APOBEC3D TGFB2 PPIL6 DIAPH2 GDF15 SYNE3 SAT1 CYP24A1 CRABP2 FBLN5 SLC45A1 VMAC APOBEC3G NRSN2 ODAD2 HDAC9 WNT16 FRMD3 ADRB1 RIMS2 MLEC SCG2 SYT1 CPXM1 ACER2 FBLIM1 SREBF2 DNMT3A JADE2 ZBTB38 RUNX2 EEIG1 PDCD4 SHC2 MR1 WNT11 LGI3 IL1RAP BTC SLC7A11 SIK2 TENM3 HEPH KREMEN1 LHFPL6 BARX2 FLNB FKBP7 ENC1 GDF11 KRT14 FASN PRRT2 HMGN5 NDRG4 ARHGEF38 GPRC5A MSX1 TUBA1A NKD1 ABCC2 STARD4 PAH WLS DES RAB3B GRIP2 HES2 ALDH3A1 KIFAP3 UCN2 DSC3 PARM1 IGF2R CCDC85A LRP1B TNFRSF1B FUCA1 SMPD3 PRNP KYAT1 SCD C3orf52 NHSL1 PDGFB CHML MSLN INSIG1 FAM3C PLXNB1 MYL9 STON2 GIPR MELTF CCND1 LMTK1 COL4A6 LFNG SLC6A9 SH3TC2 PRRG1 CYP1A1 IGFBP6 PMP22 SPNS3 EPB41L4A CLSTN2 FOLR1 ARHGAP24 TMEM139 DEPP1 QSOX1 TNC SAMD4A MYOM1 CHAC1 NPW CRLF1 SORBS1 COCH ETV6 NDNF SQLE SLCO3A1 ZNF765 PTK6 TOX S100A5 ITGB7 NOXO1 PACSIN2 CDH1 SEC14L2 SIPA1L3 ZNF114 ALPP CTNNA2 NAALADL2 SLC5A1 BCL2L1 SULT2B1 AJM1 ABCA12 EFCC1 FKBP5 ASPHD1 LMO2 SLC44A5 ADAM11 AHR KIZ GLCCI1 PRICKLE1 LOXL4 SELL ILDR2 TOR1AIP1 CEACAM1 MOXD1 POPDC1 ZNF467 GAD1 C1orf116 SERPINA5 TAFA2 TREML2 NEURL1B MAN1A1 FGF18 ID4 TLR5 CHST11 KDELR3 CDS1 ZNF385C CCDC148 NLK SLC38A2 SLC2A1 KIF1A SERINC5 CA11 NRG1 CLDN3 HAGHL MPC1 CLOCK PCDHGA10 SACK1A GGT1 SYNE4 NEURL1 GLS SHF CTNNAL1 PTCH1 SLC12A2 NAT16 SYTL4 SLC16A4 ALDH1L2 PCSK9 ARL4D NCMAP DHCR7 FUT3 PDE7B TGFB1I1 CLDN2 C15orf61 MATN2 CTDSPL LAMA1 THSD4 PDE3A ZNF117 OSBPL8 HOXB5 NES NR2F1 SERPINF2 TRIM16 DNAJC15 ARHGAP26 ADGRF1 SH3KBP1 SOX13 SERPINB5 VIL1 KLF5 ZBTB18 PLEKHA7 NUAK2 TGFBR3L OMA1 TGFA GPER1 L1CAM NR2F2 SIPA1L2 HTR7 SLC2A3 ATXN1 PCOLCE2 GPR55 BRME1 ISL1 CXXC4 FRAT2 SMPD1 CSMD3 CUTC WWC3 LPIN2 HMGCS1 ABLIM1 BDH2 DENND2B FAM50B CD44 CITED1 SYK GATA2 ITPR1 SH2D5 CEMIP RAET1L DDX60L MYRIP BCL2L15 KREMEN2 TNFRSF10C PALLD PIK3R1 C1orf87 VWF OLFML3 LCTL ALDH1A3 DPYSL3 TAGLN TCF7L2 SERPINA1 AKR1C3 RASSF2 COL17A1 BPIFB1 SGPL1 ROCK2 ST8SIA6 SYBU RBKS CAPS MAPK8IP2 IL17RD GREB1L PLEKHG4 ARAP2 APOBEC3C ANKRD24 OPN3 SLPI ELF1 CTSO INPP5F SPNS2 PLPP3 THBS1 RBP1 ATP5MC1 PDK4 ZNF423 SLC25A1 SMAD9 CPED1 ALPK3 TLL1 UPK1A IQGAP2 LSMEM1 DYSF SLC7A8 FGF19 IFRD1 FOXA1 TMEM143 LZTS1 HOXB7 XDH ADAMTS16 AXIN2 DDIT4L NDUFS7 FSCN1 TGM1 SUGCT DTX4 VSIR LIPG SPTBN5 CCDC28B CLIC5 FHDC1 CSNK1A1 ATOX1 PTPRJ XKRX NUDT4 CFH CAVIN4 IFIT3 PARD3B CHST7 OSGIN1 ERRFI1 MYOF CD24 APBA2 ZCCHC12 HOXB9 ABHD12 JAG1 LOXL3 ACVRL1 RBM47 EPB41L1 GOLIM4 SYCE1L ANKFN1 HOXD8 SLC29A2 S100A4 EDN1 ARHGEF37 BHLHE40 RGS9 GAB2 MISP TMEM158 DUOXA1 CYP26A1 CPPED1 KATNIP PRSS23 COX6B2 CSNK1A1L GPR161 ALOX5 ICAM1 IGFBP3 KRT36 DOCK11 DUOX2 ATP11C SLC6A20 GRB7 NUDT3 SERINC2 ANKRD29 SLC2A12 SLC27A2 SERPINF1 SCN3A MSH4 MAMDC2 C2orf15 LCP1 MGAT5 FSCN2 LMBRD1 SLCO1B3 SULF2 CST6 SERPINB8 HS3ST1 ERI1 KRT15 CDC42BPA ZFHX3 KLK7 STK32A ARFGAP3 NECTIN4 EML1 NCAM1 ABHD12B ACAP1 KRT13 RDX ARHGAP29 ARHGEF3 MMP14 NFE2 ERAP1 SEZ6L2 TBX3 ISM1 HMGCR PBLD GCAT ZFP36L2 LRBA GRIP1 SHB LYPD3 SAMD9 TSPAN1 THSD7A GGH CAT CCSER1 CPOX ZC3H12B SAMD5 ZP3 NATD1 SDC4 TRIM29 MUC16 SYNPO2 OPHN1 TRIM22 FGF9 RAMP1 TNFSF18 EDAR TNFSF15 STARD13 TSPAN13 HOXB8 DACT1 ABHD8 SLC1A5 ATF3 SOX12 CEBPD ASB9 KLHDC7A ITGB5 RNF125 NQO1 SLC1A3 BTBD3 PHOSPHO1 VTCN1 TSPAN8 CTSD UNC13A NKAIN1 NRP2 MAP3K8 TMEM154 ETV7 EGR2 NCOA7 NT5E TRNP1 ABCC3 SSBP2 ZNF395 KRT8 ITGA1 KLF15 LRP2 SOCS6 CDX2 PCSK5 TCF12 SPATA18 MAP4K5 GPX2 SYT11 ARHGAP30 F5 TIMP2 RCAN2 PLCXD2 SPATA12 VGLL4 RHOU ENTREP2 IGF2 TP53I3 HSPG2 OR51B4 OSBPL3 REP15 PRKAA2 PHLPP1 SNCG IL1RN GARIN5A COL16A1 APOLD1 DDN SACK1B TNFAIP1 IDI1 TRIB2 CASTOR1 EFR3B PROSER2 SLC16A5 B4GALT5 RUNX1 PLK2 JAZF1 ZNF512B GCNT3 LHX4 CASP4 DSG4 PRF1 FOXJ1 SHROOM3 ADGRG1 FDFT1 MFSD2A PTPN22 GM2A SLC2A8 LVRN FGD6 SLC9A9 MAFB DRAXIN TEX19 POF1B CAPN3 TINCR STS NPY1R CPEB2 ANK1 GNG2 PTPN14 SELENOP ATG12 LIX1L VIPR1 STIM1 SOX8 ACTN1 ZNRF3 COL9A2 CYP4F3 PRKAR2B SPTSSB PADI1 DPPA2 NEBL BCAM SNTB1 CLIP3 ITIH5 INHBB TMEM42 LRIG1 KRT9 CXADR CACNA1C APOBEC3H ZFHX2 CREB5 PLCB2 DNAI7 MYL2 SECTM1 DKK1 OVOL2 SPRY1 SCARA3 NOS2 LRRC75A DBP ZNF217 SPTLC3 LAMA4 EDA2R LCK CDK17 TP53INP1 SLC4A8 S100A2 ICAM5 KIF21B FOXQ1 CDKN1A LIMS2 LGALS9 ATOH8 ABTB2 ALS2CL ADAMTSL4 CCDC9B ITGB4 MYO5A IRF2BPL FRMD4B PHLDA2 CDIN1 KRT18 RCN1 DPEP1 NR3C1 ELF5 IDH1 ANKRD1 GRIK2 TMEM169 EPS8L3 SPATS2 FAM13B DNM3 TINAGL1 CALHM3 PJA1 CD101 DOK7 SERPINE1 ATAD3C CORO1A TIPARP PNMA2 FRMD4A OTUB2 COMTD1 HEATR5A CDKN2A ATP5F1D ASIC1 PDE4D NEDD9 EXD3 SRPX2 FAM169A FXYD3 RIN2 SMCO2 EVA1A IGDCC3 LCN2 PCDH1 JDP2 ETV4 AXL WNT9A TNFRSF19 STK17B LMO7 HNF4A EPHA2 CACNA1D SMAD7 GJB5 CYP26B1 MAP1B KLHL30 MIMS2 TANK ALPG SLC39A8 UNC13D PRSS22 DUSP6 CPQ RIMKLB CTSB LY6D TGFBR3 TGM2 MICAL1 TRPV4 UNC5B CLDND1 ZSCAN31 VGF ATP8B4 HNF1B GJB1 SLC36A1 CSRP2 IL20RB SERPINB1 PHLDA3 FRY SOX9 NANOS1 PTGER2 PDE5A LGR6 PAX8 CCDC85B EFNB1 TIGAR CXCL8 WIPI1 IFITM2 AMOTL2 KCNH3 LPCAT2 KIAA0319 SAMD15 AHRR RBM20 GPR87 MVD GPC1 PXK AP3S1 LRRC49 COL13A1 CNTN1 SNPH ADAMTS14 MSMO1 TPRG1 CRYBG2 PDLIM1 NOSTRIN MGAT3 ZMAT3 DHRS1 TVP23C PTGS2 TCN1 MLLT11 SATB2 BAMBI MEX3A SH3TC1 KIAA1217 TMTC2 ALPL KRT16 GLCE ARSG PRSS33 CXCL1 TNFRSF18 VCAN CLMP DPYSL2 PLEKHS1 PTCHD4 MACF1 CPM MSX2 SPOCK3 SEMA3E PCDH19 CASS4 DDR1 ABHD2 TNS4 CTHRC1 TRABD2B P4HA2 HEY2 TMC5 DNAJB2 MARCKS YAP1 BDKRB2 CHRM4 SGCE ARHGDIB ACSL5 MINDY1 GLI3 FOXD1 KLK6 ZBTB7C DNPH1 TBC1D2 COL9A3 S100A10 PRICKLE2 RPS6KA5 KLK10 MUC13 RAB26 ZNF385A FADS1 TNNC1 FOXP2 MTSS1 MYO15B S100A11 NOS1AP SYT8 DNMBP TTC9 TCF7 GAL3ST4 SPARC INPP5D METRN TCN2 FICD BMP7 PLCB3 CD82 HEPHL1 CLTB GDPD3 ECM1 EHF ZDHHC3 MICAL2 SGK1 HOXC6 ZMYND15 FMN1 TOR1AIP2 DPM3 DCUN1D3 PLA2R1 GRAMD2B SSTR5 MAGED2 ANXA10 APBB2 DSC2 SLC7A7 EPSTI1 RGS2 TUBG2 C1R DSG3 TIMP3 PATJ MACROD1 STK17A TRIB1 ADCY3 FN3K C6orf141 PODNL1 ACTN4 STX3 NOTUM MINDY2 PEG10 KRT80 MACC1 PDE3B UCP2 CMTM6 MRAS SEMA3A SNAI2 CCN2 MFSD6 PARVA PLEKHB1 C21orf58 CABP1 DOCK4 ACAT2 PTAFR MVK EGR3 SCN2A PMEPA1 HMCN1 GJC1 A4GALT CYP4F12 HIVEP3 HAS2 PDGFA CAPN6 CNTNAP1 CPLX2 CCDC82 SLC27A5 HBE1 AKAP12 SEMA3B CHCHD10 ZNF804A KRT5 ARL14EPL EHBP1 RGCC ATL1 MAML2 VEZF1 MAP2 CHST6 P3H2 FHOD3 PRSS12 ARNT2 GRIN2C FOSL2 PRKAG2 SPOCK1 LIF ARL4A PAQR5 ANO1 GPAT2 MAST4 CRISPLD2 PAAF1 DUOX1 MDM2 AMIGO3 MICALL1 LHX1 LYRM1 PLEKHO1 PPFIBP1 TTYH3 GCNT2 CD68 ACOX2 DCLK1 PRAG1 SYTL2 FGF2 LSS MEIS2 MGAT5B ZFP36L1 SLC7A6 HPSE2 TMPRSS4 CUEDC1 PXDN MBNL1 NFIA DNAH3 CBR3 GLIS3 HOXB6 CARMIL2 LPP DDX60 NR4A3 SLC52A3 NPNT PADI2 KRT23 APOBEC3B UTP20 IL11RA LAGE3
